Paper: PMC8938417
Gene lists read by software from the paper's tables and supplementary files (Rummagene). Names were converted to human gene symbols, whatever the organism studied; row order is not kept.

Column: 41598_2022_8645_MOESM3_ESM.xlsx-Table1_HUVEC_UpDEgenes_30min-Unnamed_0; 41598_2022_8645_MOESM3_ESM.xlsx-Table1_HUVEC_UpDEgenes_30min-gene_name
Caption: performed RNA-Sequencing (RNA-Seq) in HUVEC exposed to shear stress in a BioTechFlow system (Fig. **1**)  Supplementary Information
Genes (59): JMJD6 EGR1 LDLR FKBP4 RCAN1 RSRP1 SLC3A2 SERTAD1 SERPINH1 TOB2 ERF HSPB1 HSPD1 HSPA6 PPP1R10 GADD45B HSP90AA1 INSIG1 KLF2 ZNF449 ID2 INTS6 CLK4 ARC GATA2 DNAJB1 KLF4 MCL1 DNAJA4 CKS2 IER5L HSP90AB1 NOCT AKAP17A DNAJA1 CSRNP2 ZFAND2A USPL1 DEDD2 NR4A1 KHDC4 SIAH2 HSPH1 PCF11 AHSA1 HSPA1B IER2 SNAI1 FOS HSPA1A CHKA HSPA8 IER5 DDIT4 HEY1 NUFIP2 BAG3 ZBTB40 CLK1

Column: 41598_2022_8645_MOESM3_ESM.xlsx-Table2_HUVEC_DownDEgenes_30min-Unnamed_0; 41598_2022_8645_MOESM3_ESM.xlsx-Table2_HUVEC_DownDEgenes_30min-gene_name
Caption: performed RNA-Sequencing (RNA-Seq) in HUVEC exposed to shear stress in a BioTechFlow system (Fig. **1**)  Supplementary Information
Genes (17): DUSP6 MIDEAS EDN1 SOX4 CCDC71 SNRK H1-3 PDE4B ARRDC3 IER3 DEPP1 GADD45A RHOB SGK1 ZNF697 KLF6 FAM43A

Column: 41598_2022_8645_MOESM3_ESM.xlsx-Table3_HUVEC_UpDEgenes_6h-ensembl_gene_id
Caption: performed RNA-Sequencing (RNA-Seq) in HUVEC exposed to shear stress in a BioTechFlow system (Fig. **1**)  Supplementary Information
Genes (633): GNGT2 ZNF274 VGLL4 PTGDS SH3BP2 PLEKHA6 TNFRSF25 B3GNT8 BIN1 SYNJ1 CTSL SLCO2A1 HSPB1 ANO1 TFEB TRIB3 PI16 CEMIP UHRF2 ZC3H12A SEPTIN9 PRR5L GLUD1 RBMS1 P4HA1 PLVAP TEAD4 GPR162 NSDHL STC1 SHANK3 C1QTNF6 IL10RA ZNF710 KITLG CDC42EP4 PRR5 TLNRD1 B3GNT7 OSGIN1 STPG1 APOL6 DHH BAIAP2L1 TEK ADAMTS4 SH3RF3 CARD11 TUBB2A APOLD1 CAPN2 PROCR PTHLH S100A4 CD276 KLF2 PRMT2IP PIK3C2B SEMA3F EPHB1 OTUB2 ASS1 ULBP2 SLC46A3 HSP90AB1 SDCBP PLEK2 NKX3-1 LRRC32 PLAUR SPSB1 HSPD1 ELF4 KLF8 GJC2 CKB MAPK7 ADCY7 KIF19 SEMA7A UNC13A PTPRJ PTPRG YWHAG P2RY2 FAM124A RAB6B SAP30 SEMA4B SSH2 HSPB8 HSP90B1 TUBB3 SLC39A14 SRC KLHL6 PHLDA1 CHAC1 NECTIN2 RAPGEF5 TUBB4B VEGFA ARHGEF3 TSKU LIMS2 TNFRSF1A PLCD3 ZFYVE28 TGM2 BHLHE40 KCTD12 MPZL2 MAP4K2 PDLIM4 NECTIN1 PROX1 SYNPO IER5 RBPMS ELOVL1 FSTL3 JPH4 TTC7A MYOM3 KANK1 L1CAM PIK3R1 DUSP1 INPP1 SGMS2 SLC25A25 FRMD8 INKA2 APOL4 FAM222A F2RL3 RAMP3 CABLES2 LFNG ITPR1 FAM219A LRRFIP1 ATP8B2 ATG9B SHISAL1 STIP1 HSPE1 TRAM2 ALS2CL COL17A1 TKT ICAM1 DOK4 FRMD3 GPRC5A MAP3K11 LTF BAK1 TMBIM1 SCUBE1 ZFAND2A MLKL TCF15 TCIM PMP22 HELZ2 TSC22D1 AHDC1 TMEM164 FOSL2 IGFBP5 PELO KLHL21 CEMIP2 SPRED3 CDH24 SLC2A3 SERPINB1 ATP1A1 SYNJ2 ST6GALNAC4 PLCB3 LLGL2 CNOT12 ST3GAL2 ATP6V1D ISG20 PDLIM7 LMO7 SYNE3 SCN3B SOAT1 PIK3R3 AQP1 KCNN3 LYL1 SH3PXD2A LUZP1 RAC2 EZR THSD1 TNS1 PLEKHG5 NIBAN2 DDIT4 BCAT1 ARHGEF2 TRNP1 LGALSL HDAC1 SYNE1 FXYD5 SEMA4C EMP3 TIMP3 FUT1 HPCAL1 TBXA2R KCNK3 ITGA9 EHBP1L1 PCDH1 TRIB1 NACAD CASKIN2 GEM NR3C1 LAMB3 MTRF1L NLRC5 STX1A APLNR DUSP5 FKBP4 PTGIS CCN3 FGF18 PKM CYP1A1 CLIC3 LHX6 MAP2K3 JAG1 MIDEAS CRIP2 PHLDA3 ATP13A2 SLC35F6 SLC35E4 STIM2 NPC1 ITPRIP TNFAIP2 SIPA1 PTGS1 CREB3L1 DNASE1L1 PCDH12 TNXB KRT19 FOSL1 PLAU PRICKLE1 ACER3 SLC16A3 HSPA12B KRT18 TSC22D3 VASN VSIR BCAR3 CYTH1 NPPC DLL1 ANPEP ZMIZ2 ARHGAP22 GPR4 CAPN5 AHRR SYNC KIAA0513 PPP1R13B CRACDL ATP2B4 EPHA4 ANGPTL4 HS3ST1 SLC8B1 GCH1 TMCC1 LYPD5 MYO1C ABLIM3 OGDH KANK3 P4HA2 ELN LYN SRXN1 PODXL CDV3 AMPD2 PLPP3 CPNE8 HNRNPH1 LINGO1 PEDS1 ZBTB7A NHERF2 AHNAK2 SOX13 SLCO4A1 ETS2 GFOD1 LDLR HMOX1 FHIP1B MYLK MAP1B LRP12 PELI1 APOL1 ADGRG1 TAMALIN CLIC2 JPH1 ZMIZ1 CDC25B MTMR11 RIPOR1 GARRE1 LYAR IL11 CRELD2 ADAM15 DMTN SLK RELA STK40 GOSR2 LYST NPEPPS HYAL1 TNFRSF10A CCDC86 GCLM ARC ZNF598 FEM1C SLC7A5 MICALL1 MN1 RASGEF1B TACC2 TPST2 DDAH2 CALR MYORG ZBTB46 SDC1 S1PR1 SH2D3C ATP13A3 TOMM40L PSD3 FBLN2 FLNC HYAL2 CAPN15 NHSL3 SNCG DGKA PLEKHO2 ALAS1 HR GOLGA7B FLRT3 TUBA4A PRKCZ NR4A1 SNX18 ZBTB7B STX11 JUND AGPAT4 KPNA4 STOM CFP CCIN CXXC5 MMRN2 CDKN1A THBD ARHGAP27 MICALL2 EPHA2 PALLD DMRTA1 CCM2L STXBP1 PDIA4 SPNS2 PAK4 FIGNL2 CLK3 RNF149 SELENOK OAF LPAR5 TMTC1 FTH1 ZNF467 IL32 OAS1 TENT5C KIF26A KLF4 DUSP4 ENO2 PLEC MPZL3 JMJD6 MKNK2 HEG1 SYT7 INSIG1 ABCC1 PALM ADAM19 ABI3 MAP1A PTPN14 SHC1 SEPTIN6 NDUFA8 VSNL1 DAGLA TANC2 SP6 GARS1 SERPINH1 MEF2A CMKLR1 PAQR5 ASAP1 DUSP8 KLF10 SLC12A7 YWHAH IL6R ITPR3 CRISPLD2 SPAG9 ABCG1 SLC37A1 S100A2 STING1 ECM1 B4GALT1 NCOR2 CYP1B1 USP54 ARL4C LMNA NGEF KLF11 CDR2L PLEKHF1 TRIM2 NOS3 SLCO3A1 ARF6 MALL ST8SIA6 HSPA1B PLEKHM1 CALML4 IRAK2 UBN1 SLC52A3 SLC6A3 GNAZ TICAM1 CSF1 MMP14 TMEM184B C5orf24 MLEC SERPINE2 PTP4A3 ZNF589 ARMC7 ATOSB KLF13 DNAJC3 STEAP1B DENND4B FAM110A KCNJ12 NCF2 BCL6B HSPA5 WNT9B CCDC69 HM13 PRKAA2 MOBP MGAT4A DUSP7 PWWP2B ABLIM2 PTPRB TMEM50B GPAT3 CNKSR3 COL13A1 HSPA1A IGSF9B FGFR3 ENDOD1 KAZN ACKR3 SIPA1L3 MRAS AQP3 LPCAT4 BCL3 ADAMTS9 G6PD SLC16A9 PTPRH PNP TBL1X TUBA1C BCL2L1 EHD1 CDC42EP2 HSP90AA1 SOCS1 PLEKHO1 FHDC1 RAMP2 GIT1 HES2 LCN6 ITGB3 CREB5 BCL9L SLC6A6 ESYT2 EFNB1 RIN1 DNAJB11 USP12 STARD8 KCNK1 ZFPM1 DNAJC1 UGP2 RETREG1 SORBS2 ACOT7 EFHD2 EHD2 KLF3 IER2 ST6GALNAC1 PHOSPHO1 PLEKHB2 ADAMTS1 GRPEL1 LIMK2 GLTP ALPL SH2B3 PLCG2 PEA15 TBC1D2 HYCC1 CCRL2 FLT1 ALDH1A2 B4GALT5 STRIP2 NDRG1 APOL2 KBTBD8 FTL STMN3 CCND3 LGALS9 B3GAT1 TMEM158 KCTD9 KCNN4 FAM167B PPP1R3C CHST3 PRR29 PIP5K1C IL1R1 ARL4D SMAGP FHOD1 S100A3 INSR ADAMTS15 ITGB4 IFFO2 ITGA3 SH3BGRL3 NFKBIA PHLDA2 RASIP1 ZNF185 ETS1 LAMA5 IGFBP6 TIMP1 GDPD5 FAM177A1 EPHB4 DOT1L PPP2R5B JUN FGR MAP7D1 SERTAD2 DOK5 LARP6 GPR143 MIDN

Column: 41598_2022_8645_MOESM3_ESM.xlsx-Table3_HUVEC_UpDEgenes_6h-Associated_Gene_Name
Caption: performed RNA-Sequencing (RNA-Seq) in HUVEC exposed to shear stress in a BioTechFlow system (Fig. **1**)  Supplementary Information
Genes (629): ADAMTS1 SEMA4B DOK4 INPP1 HR PCDH1 ACKR3 PWWP2B GARRE1 MOBP TUBB4B CFP SERPINB1 CALML4 HYAL2 PLEKHG5 RIPOR1 EPHB1 IL10RA ELF4 IRAK2 IFFO2 CRISPLD2 ICAM1 DNAJC3 RAB6B FOSL2 SLC25A25 PLEKHF1 ARHGAP22 BCAT1 PTGDS NPC1 UBN1 COL13A1 FAM222A G6PD INSR NHERF2 SLC37A1 CEMIP2 TCIM AQP1 STPG1 DMTN B3GNT7 RASIP1 PTPRG ADAMTS15 PELO RASGEF1B IGFBP5 SOX13 SDC1 PTGS1 DENND4B TRIB1 CYP1B1 AQP3 PTPRB PRR5L PRICKLE1 SEMA4C RNF149 TNFRSF10A KIAA0513 NHSL3 TSKU PLCD3 BAIAP2L1 FUT1 SH3BGRL3 CPNE8 ATG9B TNFRSF25 SH2B3 SSH2 KIF19 JUND TPST2 DGKA ECM1 GPRC5A IGSF9B LARP6 ZFYVE28 PHLDA1 RETREG1 BIN1 SDCBP ITGA3 ZNF274 THBD LIMK2 LTF LRRFIP1 ST3GAL2 SLC35E4 BHLHE40 CDC25B CAPN2 ACER3 NSDHL KCNN4 SRXN1 JPH1 KRT19 ST6GALNAC4 CCND3 PMP22 FHIP1B CARD11 PRR29 CYTH1 SIPA1L3 KANK3 LYN FAM177A1 VASN HPCAL1 HMOX1 LCN6 KCTD9 TBXA2R TUBB3 DDIT4 CABLES2 MKNK2 APOL4 DDAH2 LMNA TMBIM1 LMO7 TRNP1 TNXB NCOR2 MPZL3 STEAP1B HNRNPH1 KLHL21 PLEKHB2 MIDN TLNRD1 MTRF1L DOK5 SERPINE2 ALPL RIN1 SH3BP2 THSD1 PLAUR ZNF589 PDLIM7 DUSP7 PROX1 PEDS1 OGDH MLKL P4HA2 TMEM164 LAMB3 CYP1A1 SORBS2 AHNAK2 GOSR2 PLEKHO2 ESYT2 PLEKHA6 MALL EFHD2 ATP8B2 ZBTB7B EFNB1 ABLIM2 TMEM50B AGPAT4 TGM2 GJC2 CLK3 EHD2 NDRG1 ENO2 PLVAP PAK4 PI16 PTP4A3 PDIA4 BCL9L HSPA12B SPSB1 ACOT7 ST8SIA6 SLC39A14 BCL3 FRMD3 COL17A1 SH3PXD2A KBTBD8 PTGIS SERTAD2 KLF8 B4GALT5 CHST3 TMCC1 C1QTNF6 SMAGP MGAT4A LDLR LYST ANGPTL4 ALDH1A2 JPH4 ST6GALNAC1 DUSP8 KANK1 DUSP1 SAP30 TIMP1 CREB5 DAGLA ZFAND2A MYO1C KPNA4 FSTL3 DUSP4 CRELD2 YWHAH HYAL1 KLF11 PALLD ZNF467 PELI1 SPRED3 LPAR5 PRICKLE4 VEGFA FTH1 SLCO2A1 MYORG PRR5 RBMS1 NFKBIA SLC7A5 MAP4K2 EMP3 TRIM2 CDC42EP4 ABI3 IGFBP6 SLC2A3 BAK1 ABLIM3 KCNK1 KLF13 STC1 ARHGEF3 GPR143 DMRTA1 SEMA3F SCUBE1 RAC2 UHRF2 IL1R1 CXXC5 IL11 LINGO1 TNFRSF1A JMJD6 HSP90AB1 CAPN15 MTMR11 TUBA1C NR4A1 HSPA5 HSPD1 CEMIP ITPR1 DNAJC1 EHBP1L1 FGR B3GAT1 DLL1 CCDC69 S100A2 DUSP5 EHD1 USP12 STXBP1 PHLDA2 FGF18 EPHA2 NPPC GRPEL1 FIGNL2 GIT1 NIBAN2 MN1 RAPGEF5 ADCY7 S100A3 TUBB2A SLK NKX3-1 ABCC1 DHH PLEC KAZN USP54 NLRC5 GCH1 CREB3L1 CNKSR3 CCDC86 DOT1L GFOD1 TMTC1 EZR SPAG9 DNASE1L1 PKM PROCR CTSL NR3C1 TICAM1 STARD8 HEG1 TRAM2 TKT SPNS2 ARL4C GCLM ALAS1 PPP2R5B ELOVL1 CMKLR1 PIK3C2B TACC2 MYLK SGMS2 APOL2 CCRL2 GEM SERPINH1 FAM219A ATP13A2 SEMA7A PRKCZ KLF2 RAMP2 HS3ST1 FLT1 MAP2K3 LYAR ANO1 BCL6B TMEM158 SYNC NECTIN1 TTC7A STOM HDAC1 LUZP1 TMEM184B STX1A HES2 CLIC2 STIP1 PLCB3 FAM167B ADAMTS9 MPZL2 HSPB8 HSPE1 INSIG1 TEAD4 ATP1A1 TANC2 C5orf24 HSPB1 SLCO4A1 ATP6V1D SHISAL1 IL6R OSGIN1 PEA15 ADAM19 HYCC1 NCF2 NOS3 JUN HSP90AA1 FKBP4 TCF15 CASKIN2 KCNK3 CD276 LFNG TUBA4A MMRN2 OAF SYNJ1 PODXL FLRT3 UNC13A CDH24 LRRC32 IL32 STIM2 GDPD5 SLC46A3 MLEC TIMP3 SNX18 TNFAIP2 LGALSL L1CAM ITPRIP TAMALIN CCIN SELENOK INKA2 ANPEP CDC42EP2 UGP2 ZFPM1 ATP2B4 HSP90B1 ZBTB46 P2RY2 KCNN3 CALR GPR4 CRACDL PDLIM4 VSNL1 KIF26A PHLDA3 ARHGEF2 LLGL2 ARL4D TFEB ULBP2 BCAR3 TBC1D2 MAP1B PPP1R3C ARMC7 APLNR SLC16A9 PTHLH FLNC LGALS9 S100A4 SHC1 PPP1R13B PTPN14 TEK PLEK2 KLF10 PLPP3 FAM110A VSIR SH3RF3 TRIB3 ZBTB7A CRIP2 FBLN2 SYT7 SRC HM13 MAP7D1 MAPK7 ZMIZ2 GOLGA7B OAS1 MAP3K11 GLUD1 ZMIZ1 SLCO3A1 FEM1C CDKN1A FTL KLHL6 ELN PAQR5 OTUB2 LPCAT4 CDR2L ASS1 FHDC1 MRAS SLC6A6 STK40 FGFR3 SP6 PLAU WNT9B PCDH12 ZNF185 KCTD12 ARHGAP27 MYOM3 PHOSPHO1 CSF1 LIMS2 KLF3 CLIC3 SLC52A3 PALM PRKAA2 SH2D3C EPHB4 STING1 FXYD5 PLCG2 SLC16A3 HELZ2 SHANK3 PNP SLC6A3 TNS1 TOMM40L IER5 IER2 TSC22D1 FRMD8 PLEKHO1 EPHA4 AMPD2 KRT18 NGEF ISG20 AHRR LYL1 S1PR1 B4GALT1 NACAD STMN3 PRMT2IP SOCS1 MMP14 NDUFA8 VGLL4 TBL1X HSPA1B ASAP1 ARC ADAMTS4 ZNF598 APOLD1 ITGB3 ATOSB GLTP SYNPO YWHAG F2RL3 RAMP3 FHOD1 CNOT12 GNGT2 PIK3R3 SLC8B1 MICALL1 APOL1 CDV3 PSD3 ABCG1 PIK3R1 CHAC1 STX11 SYNE3 PLEKHM1 FAM124A ITGA9 ZC3H12A ITGB4 MICALL2 FOSL1 RELA CCM2L SNCG RBPMS SOAT1 HSPA1A LHX6 GNAZ ARF6 AHDC1 ETS2 SIPA1 P4HA1 PTPRJ DNAJB11 MAP1A ATP13A3 PIP5K1C NECTIN2 ENDOD1 PTPRH ALS2CL LRP12 ITPR3 TENT5C KLF4 NPEPPS LYPD5 TSC22D3 ADGRG1 SYNJ2 JAG1 KITLG CAPN5 MEF2A ZNF710 ETS1 B3GNT8 MIDEAS GPR162 CKB SLC35F6 KCNJ12 APOL6 SCN3B ADAM15 SLC12A7 BCL2L1 STRIP2 SYNE1 LAMA5

Column: 41598_2022_8645_MOESM3_ESM.xlsx-Table4_HUVEC_DownDEgenes_6h-ensembl_gene_id
Caption: performed RNA-Sequencing (RNA-Seq) in HUVEC exposed to shear stress in a BioTechFlow system (Fig. **1**)  Supplementary Information
Genes (344): C17orf58 PAWR OBSL1 CYSLTR2 BACH2 MEOX2 PALD1 NREP CXCR4 VGLL3 FAT4 HIVEP1 TNFSF10 SLC22A23 LRATD2 NOX4 RGL1 TMEM243 ABLIM1 GPX1 CALHM5 PPP1R16B TNFRSF10C NFIB RFTN2 TMEM140 RTL10 TFDP2 MYH10 FABP4 TSPAN15 MS4A6A HLX ARHGAP29 CXADR BRIP1 SNTB1 DEPP1 BMP6 ALDH1A1 CCNG2 SLC35H1 DACT1 MEX3B ABCA8 N4BP2L1 HIP1R GAB2 TCP11L2 PRXL2A GDF7 RARB LIMCH1 WIPI1 CLEC1A SLC16A6 YPEL3 GJA1 EBF3 SAT1 ABCA1 GIMAP7 CLCN4 LRRC4 IFIT2 TPD52 ST8SIA4 GASK1B CAVIN2 CHST7 PCMTD2 MYO6 FBXO32 AXIN2 LPAR6 SAMD12 PPP2R3A NCOA7 TP53INP1 CLEC14A LRIG1 F2R C2CD4B INPP4B ST6GAL1 RASSF2 ADM DERA FOXO1 PLCXD3 AMOTL2 NXPH3 PCDH10 SINHCAF CNOT6L ARHGEF28 PLSCR1 HNMT WASF3 MYCN AGL SESN3 CDKN1C FAM43A SLITRK4 MEIS1 TBC1D8 FANCE CSGALNACT1 KIAA0040 EFNA5 MECOM MGP NFIA SOX4 MAP3K1 IER3 PDE7B TGFBRAP1 LHFPL2 GADD45B TMCC3 WWTR1 NHSL1 MBNL1 SCHIP1 ANGPT2 GPR146 PLEKHJ1 IRS2 DLL4 SULT1C4 STAT1 SMAD1 BPGM DENND11 PRKACB PDE4B LRRC17 CTNNBIP1 FRY TST ARHGAP28 RNF19A DCBLD1 PDCD4 TGIF1 SGIP1 SLC7A7 PCMTD1 RPGR GBP2 EGR1 INHBB SLC43A1 TBC1D15 RHPN1 RASD1 FHL2 TFPI2 RCBTB2 RALGPS2 DDI2 CYRIA ACSM3 SH3D19 MAML2 LXN GIMAP4 CCDC71L ABCA6 MAGI1 TMT1A PIK3IP1 GAB1 RGCC TMEM37 ARHGEF17 ID2 ZNF395 BTG1 CDCA7L GAS1 HTR2B ZNF521 NMRK1 SLC25A30 CHST1 MCTP1 GMFB CAV2 RHOBTB1 POSTN ACVR2B SEC14L1 CAV1 CCNE2 NUAK1 PHACTR2 PBLD CXCL11 GBP4 SOX18 ID3 CIRBP EXOC6 DIXDC1 DNAJB4 CCDC85A DPYD SPRY1 H1-2 RNF144A ZBTB18 ATOH8 SGCD PDGFB GIMAP6 TM4SF18 ZBTB37 TIPE1 TFPI PLSCR4 SAMD13 EPS8 PALMD RNF152 NRP1 TMEM170B DHTKD1 ABAT DHRS3 PREX2 CITED2 ACSM1 FGD4 NR1D2 EFNA1 SNCAIP CTHRC1 SRRM3 MEX3A TMTC4 C2CD4A DCAF12L1 GIMAP5 GRAMD1C OCLN ARHGEF37 SEMA6D PGF CTTNBP2 CERK IGF1R HSD17B11 KLHL4 PIK3CD CD36 APCDD1 BCL2L11 INSIG2 SHISA3 DHX40 NUDT4 TMEM204 P4HA3 H1-4 GIMAP8 ARRDC3 ADSS2 NIPSNAP2 PDP1 F2RL1 MAP3K8 KIT PPP1R9A KLRG1 ARG2 BDH1 SLC40A1 VASH1 YPEL2 CABLES1 ABCA9 GALNT15 ATOSA C20orf204 CDH6 HID1 THBS1 GABARAPL1 PIM3 ETV5 ZNF33B FZD8 ZNF704 SATB1 MAF NINL WSB1 PLXDC2 MS4A2 KLHDC2 KLF15 AGFG2 AGPAT5 OGFRL1 GIMAP2 EFNB2 LDLRAD4 FILIP1 BMP4 ARHGAP18 MTUS1 FABP5 MSL3 GJA4 NRARP TMEM129 GNG11 DCAF16 EVA1A ETV1 RBMS3 KNTC1 MACIR PDK4 ART4 FAM78A RNF144B CLEC2B MRAP2 IFIT3 PPP1R3B EHD3 PPOX DOCK9 HOXD1 GIPC2 LIMS1 PGM2L1 GPRIN3 UACA TCF4

Column: 41598_2022_8645_MOESM3_ESM.xlsx-Table4_HUVEC_DownDEgenes_6h-Associated_Gene_Name
Caption: performed RNA-Sequencing (RNA-Seq) in HUVEC exposed to shear stress in a BioTechFlow system (Fig. **1**)  Supplementary Information
Genes (346): PIM3 MAF SLC7A7 OBSL1 IFIT2 MAP3K1 RASD1 ACSM3 CXCR4 DOCK9 ST8SIA4 FGD4 APCDD1 ANGPT2 PLCXD3 GRAMD1C RTL10 NFIA ABLIM1 TGIF1 LPAR6 CCNE2 C2CD4A GNG11 THBS1 SOX4 TFPI MRAP2 KLHDC2 H1-4 PCMTD1 SAMD12 CAV1 FRY ZNF33B CXCL11 SCHIP1 RGCC ARHGAP18 SLC40A1 ID3 SINHCAF FBXO32 RNF152 GIPC2 CLCN4 CLEC2B TMEM243 RCBTB2 ABAT TMCC3 TMEM170B PPP2R3A PDK4 FAM43A P4HA3 TP53INP1 MEX3B RARB GBP2 DIXDC1 PRXL2A CAV2 AGFG2 PREX2 MAML2 GASK1B ABCA9 CNOT6L C20orf204 CYSLTR2 FILIP1 SLC43A1 RGL1 PGM2L1 LRRC4 F2R SNTB1 NINL GABARAPL1 WSB1 GIMAP2 PCMTD2 TST MS4A2 TIPE1 NR1D2 ID2 YPEL2 SATB1 SESN3 ART4 PRKACB EFNA5 MS4A6A CHST1 KLRG1 DHTKD1 DNAJB4 PLEKHJ1 RNF19A CDH6 GAB2 ACVR2B SNCAIP ETV5 EVA1A CSGALNACT1 CD36 CHST7 TCP11L2 NHSL1 SLC22A23 LRRC17 AGPAT5 SEMA6D FABP4 AMOTL2 VASH1 HIVEP1 RHPN1 MTUS1 YPEL3 GAS1 LIMCH1 PPP1R3B KIAA0040 IFIT3 WIPI1 SLC35H1 ARHGEF28 CDKN1C OCLN FABP5 DHX40 MCTP1 MYCN NMRK1 PBLD SRRM3 PAWR KLHL4 PPP1R9A C17orf58 ADM GBP4 ARHGEF17 FAT4 PALD1 TFPI2 NIPSNAP2 GAB1 HNMT ACSM1 PDGFB GIMAP5 PDP1 CCNG2 SEC14L1 LXN DCBLD1 OGFRL1 CAVIN2 PGF DCAF16 FAM78A TNFRSF10C PIK3CD WASF3 MYH10 EFNA1 PDCD4 ABCA6 BPGM DHRS3 DLL4 EFNB2 INSIG2 LHFPL2 GIMAP6 GPX1 CLEC1A MSL3 SOX18 PLSCR1 RPGR VGLL3 PPP1R16B KLHL23 GJA4 IGF1R NOX4 BRIP1 SOD2 STAT1 KIT BDH1 PCDH10 HTR2B RNF144B GMFB TNFSF10 GALNT15 FHL2 HIP1R CALHM5 PHACTR2 IRS2 HLX HSD17B11 INPP4B LIMS1 TPD52 TSPAN15 PALMD BACH2 MAP3K8 TMEM204 ABCA8 CABLES1 CXADR CLEC14A ETV1 NUDT4 ARHGAP28 N4BP2L1 GIMAP8 SLC25A30 MACIR ALDH1A1 DERA GIMAP4 ZBTB18 EBF3 KNTC1 ZNF395 LDLRAD4 ABCA1 PLXDC2 PIK3IP1 SPRY1 CCDC71L BCL2L11 TMT1A TBC1D8 EXOC6 TBC1D15 SHISA3 TM4SF18 NUAK1 CYRIA ZNF704 TMEM129 INHBB DDI2 RBMS3 TGFBRAP1 CDCA7L WWTR1 CTTNBP2 DPYD GJA1 SGCD ATOSA F2RL1 CTNNBIP1 MEX3A RALGPS2 MGP GPR146 SLC16A6 SGIP1 ST6GAL1 KLF15 PDE7B ZNF521 ADSS2 SMAD1 MECOM ARHGEF37 SULT1C4 RNF144A GIMAP7 FANCE CIRBP NFIB H1-2 SAT1 LRIG1 PLSCR4 FZD8 DCAF12L1 SAMD13 MEIS1 ARG2 PPOX ATOH8 RFTN2 GDF7 POSTN TMEM140 EPS8 DACT1 UACA NXPH3 CCDC85A NRARP NRP1 HOXD1 CERK CITED2 TCF4 ARHGAP29 DEPP1 TMEM37 GPRIN3 BTG1 SLITRK4 MEOX2 NCOA7 ARRDC3 SH3D19 BMP6 ZBTB37 MBNL1 TMTC4 C2CD4B GADD45B LRATD2 TFDP2 MYO6 MAGI1 AGL RASSF2 NREP IER3 FOXO1 CTHRC1 PDE4B BMP4 AXIN2 DENND11 EHD3 HID1 EGR1 RHOBTB1
